Paper: PMC5783520
Source: Rummagene, which extracts columns of genes from supplementary tables. Genes are given as human symbols even where the study used another organism, and not in the table's order.

Column: mmr-17-02-3005.nxml--ID
Caption: 2 polycomb repressive complex 2 subunit (EZH2) and glucocorticoid modulatory element binding protein 1 (**Table III**)  Top 10 genes ranked using BCHMGB1DYNLL1TUBA4AYWHAGYWHAQSPTBN1UBQLN4DNMT1EZH2GMEB1
Genes (10): ABCC2, AKAP6, CRYBG2, ABCB6, ACD, ALPL, ADAMTS5, AGT, ABCB11, ABCG5

Column: mmr-17-02-3005.nxml--Gene
Genes (10): DYNLL1, YWHAG, DNMT1, HMGB1, UBQLN4, YWHAQ, TUBA4A, GMEB1, EZH2, SPTBN1
